Gene lists read by software from the paper's tables and supplementary files (Rummagene). Names were converted to human gene symbols, whatever the organism studied; row order is not kept.

Genes (400): ABHD10 ACADVL ACOT13 ACTB ACTL6A ACTN4 ACTR2 AHCTF1 AHCY AHNAK AKR1B1 ALAD ALB ALYREF AMY1B ANP32B ANXA1 ANXA2 ARPC1B ATAD3B ATP1A1 ATP5F1A AVIL AZGP1 BAIAP2L1 BASP1 BAZ1B BCLAF1 CA3 CALM1 CALML3 CALML5 CAMSAP3 CAPZA1 CASP14 CAT CAVIN1 CBX3 CBX5 CCDC124 CCDC50 CCT2 CCT4 CCT6A CCT7 CCT8 CD2BP2 CDC5L CEBPB CENPB CES1 CHMP4B CHTOP CIRBP CKAP4 CMAS CMBL CMC1 CNBP CNOT9 COXFA4 CPT1A CST3 CSTA CTTN DBN1 DCD DDX18 DDX21 DDX23 DHX15 DHX38 DHX9 DKC1 DLST DPP7 DR1 DSC1 DSC3 DSG1 DSP DTD1 ECI1 ECM1 EEF1B2 EEF1G EFTUD2 EHD4 EIF1AX EIF2S1 EIF2S2 EIF2S3 EIF3CL ELAVL1 EMG1 ERH ETFB EXOSC6 EXOSC7 FABP4 FABP5 FAHD1 FARSA FEN1 FIP1L1 FKBP3 FLG FLG2 FLNA FLNB FSCN1 GANAB GATAD2A GGCT GLUL GOT2 GRHL2 H1-0 H1-10 H1-2 H1-4 H1-5 H4C1 HDAC1 HDGF HDX HIBADH HMGA1 HMGA2 HMGB1 HMGB2 HMGN1 HMGN5 HNRNPF HNRNPH3 HNRNPK HNRNPL HNRNPR HNRNPUL2 HP1BP3 HRNR HSP90AA1 HSPA4 HSPA5 HSPA8 HTATSF1 IBA57 IDH2 IGF2BP3 IGFBP7 IL36G ILF3 JUND JUP KCTD5 KIF14 KLK5 KLK6 KLK7 KPLCE KPRP KRT1 KRT14 KRT15 KRT16 KRT17 KRT18 KRT2 KRT23 KRT32 KRT4 KRT5 KRT6B KRT71 KRT73 KRT77 KRT78 KRT79 KRT8 KRT80 KRT85 KRT9 LAMP1 LCE2B LCN1 LDHA LETM1 LGALS1 LGALS7 LMNB2 LORICRIN LRRC59 LY6D MAGOH MAGOHB MANF MAP1B MARCKS MARCKSL1 MBOAT7 MDH2 MFAP1 MISP MRGBP MRPL46 MRPS21 MRRF MRTO4 MSN MTA2 MUC19 MVP MYH9 NACC1 NCBP3 NCCRP1 NCOA5 NOP14 NOP2 NOP56 NOP58 NPEPL1 NR0B1 NUCKS1 NUMA1 NUP153 NUP205 NUP37 ORC4 PA2G4 PABPN1 PAWR PCBP1 PCDHA2 PCDHB4 PDIA3 PDLIM1 PDLIM7 PDS5A PHF5A PHIP PIP PKP1 PKP2 PLEC PLOD1 PNPT1 POF1B POLD3 PPIA PPIF PPP1CB PRDX2 PRDX6 PRKDC PRMT5 PRPF19 PRPF31 PRPF6 PRPF8 PSIP1 PSMA1 PSMA3 PSMA7 PSMB2 PSMB4 PSMB5 PSMB6 PTGES PTPRN PURB PYM1 RAB10 RANBP2 RBBP4 RBM10 RBM14 RBM3 RBM8A RBX1 RCC2 RIOX1 RPL11 RPL12 RPL13 RPL7A RPLP2 RPN1 RPN2 RPS18 RPS19BP1 RPS4X RPS8 RRBP1 RRP1B RRP9 RUVBL2 S100A14 S100A16 S100A7 S100A8 S100A9 S100P SART1 SBSN SDF2L1 SEC22B SEC61B SEMG1 SERPINA12 SERPINB12 SF1 SF3A1 SF3A3 SF3B1 SF3B3 SF3B4 SF3B5 SFN SFPQ SHMT2 SLAIN2 SLC25A1 SLC25A5 SLC2A1 SLC7A5 SMC3 SMCHD1 SND1 SNRNP200 SNRNP40 SNRNP70 SNRPA SNRPD1 SNRPD2 SNRPD3 SNRPE SNRPF SNU13 SPIN1 SPIN3 SPIN4 SPINDOC SPRR1B SPRR2E SPTAN1 SPTBN1 SRP9 SRRT SRSF10 SSRP1 STAU1 STK38 STK38L SUB1 SUPT16H SUPV3L1 TACSTD2 TAF15 TAGLN2 TARS1 TF TFAM TFAP4 TGM1 THRAP3 TIMM8A TMED9 TOMM20 TOMM70 TOP1 TOP2A TPI1 TPM4 TPR TRA2A TRA2B TRIM28 TUBB TUFM TXN U2AF1 U2AF2 U2SURP UQCRC1 VCL VDAC1 WDR5 WDR77 XPNPEP3 XRCC5 XRCC6 XRN2 YBX1 YBX3 YLPM1 YWHAB YWHAE YWHAG ZFR
Column: media-3.xlsx-SAINTExpress-PreyGene

Paper: PMC11838195
